Gene lists read by software from the paper's tables and supplementary files (Rummagene). Names were converted to human gene symbols, whatever the organism studied; row order is not kept.

Genes (1545): VRK1, NAALADL2, ABCB6, CKAP2, PXDN, LARS1, PLEK2, CCAR1, NCAPH, STARD7, LZTFL1, FGFR2, ACTR3B, KDM4B, NDUFA11, CPE, EZR, NDUFA3, TET1, ELF3, TYK2, SF3B2, C2CD5, LRRIQ1, RGS11, ADAMTS9, PLXNB1, RCN2, MTHFD2, AIFM1, EIF4EBP1, IPO8, DFFA, NADK, TRPM2, DOK7, FAM193B, LY6E, EPB41L4A, WDFY3, KCNE3, TET3, SKIL, HES6, CCDC85C, PMEPA1, FGFR3, SMC4, WDR13, SCRN2, RHEX, B3GNT9, SEMA3A, AGRN, ANKRD17, CYBC1, LGR4, CAPN15, PSMD4, MBP, ELN, RRM2, RANBP1, TCTN2, ARL6IP4, MDN1, LAMP1, FAM76A, PHF14, ENO1, GMFB, ACTMAP, TTC14, EGFL7, RNASET2, TPD52L1, SLC25A37, ANKZF1, PARP4, LPAR1, ARL4D, GAS2L3, VAV2, EMSY, MED1, CHST6, SRSF5, RDH10, SORT1, NCAPD2, ZNF12, MAN1B1, DEPDC1, FAM13B, DRC12, VPS13B, KAT2A, MYCN, PRKX, PAX8, NUP205, HNRNPUL1, MELTF, SLC25A28, TIPIN, PCM1, ANKRD34B, MAMDC4, MFAP3L, SPAG5, USP9X, EP300, CTU2, GALNT10, SLC39A8, ITGB3, SCUBE2, PDCD4, SCARB2, IL17RB, ZNF197, IQGAP2, ID3, FBXW8, TIMM50, GPR107, CHFR, KIF20B, NF1, KCNH8, GFI1, TMEM44, PAQR5, WTAP, STT3A, LHX4, DLAT, MYO15B, COL7A1, MAPK12, SORL1, CISD3, ACADM, ARMC3, STIP1, BBS4, HELZ, ASTE1, PRC1, NRG4, CDK10, NUP155, STX17, SH3YL1, CUEDC1, MACF1, EMP1, ZNF460, SETD2, KIDINS220, ADCY3, NIF3L1, DMXL1, ZBTB45, FN1, NCOR2, TEKT2, NTPCR, DBF4B, NSD1, EGFR, CAMSAP1, MYO18A, MANEA, ATF7IP, TMEM131, POPDC3, ITGA7, RETREG1, KCNK6, MMP17, FBXL17, HECTD1, SPECC1, RIMKLB, AKAP9, DOCK7, PARP6, NDC80, CCDC110, ZNF397, PALS1, GTF3C1, ACACA, SLC25A27, ACAP3, BTNL9, INPP4B, WNT7A, PTRH1, ADGRF1, CFAP45, VWA8, BAIAP3, KIFC2, CTSF, BCAP29, RPSA2, SCCPDH, HMGN1, MAP3K10, IL1R1, PPP1R14B, KIF11, ABL1, CTNNA1, PITPNM1, CTSH, SLC6A9, RRP12, GTSE1, BCL9L, CFL1, FAM229B, COCH, CDCA2, NFYB, NAPEPLD, BMF, SHMT2, PLEKHG1, RESF1, ZNF26, GNAI1, AMBRA1, FBXL6, ADCY7, ABCA7, BAZ2B, ZNF496, CDH2, TMEM98, HNRNPM, EPN3, ZNF217, ANKDD1A, CCDC91, CCDC146, VARS1, ESYT1, TAF1, CCDC159, PDGFC, LENG8, BTBD7, PLD3, NAPRT, TDP1, PC, ENDOD1, CHD7, HENMT1, JAG2, NPNT, NRCAM, GULP1, MANEAL, PGAM2, LPP, DCTN1, PCED1A, ZNF606, INTS2, LRBA, ZSCAN18, TCTN1, RUSF1, MAST2, PPP6R3, NREP, UBR5, TESK2, TMEM126B, SERINC5, OSBPL11, PDE7A, RGL3, RASEF, PLXNA3, NEMP2, NINL, PDE11A, PRR11, FSTL1, ACSL1, EFEMP2, KIF4A, RBBP7, CUL4B, GRIP1, ANXA9, ERBB3, CYBRD1, STK38L, SYT13, CAMK2D, XPOT, FSCN1, C18orf54, MSI2, SEMA4B, RPL3, FNDC5, LRRC23, C6orf118, LMO7, CBFA2T3, GEN1, SACK1H, ITGB6, ERBB4, CXADR, RABGGTB, ALPP, NUSAP1, LRPPRC, HCFC2, ATP6V1H, SLC16A14, MED13L, SYNGAP1, SLC25A36, ADNP, CEP55, WDR90, ATAD2, AHI1, SLC9A2, SLC44A2, CNOT1, HDAC10, ZNF10, FANCL, TACC3, SLC35D1, U2SURP, SLC6A6, KLHL42, RFNG, OSBPL6, B4GALNT3, NUP98, CA12, GRHPR, F3, TOM1, MTREX, TMEM231, SPEF2, MATCAP1, ANXA1, GSE1, NGEF, SLC9A7, OXR1, FEN1, HOOK2, CAPRIN1, B3GALNT1, WIPF2, NOP58, ADORA1, TBL3, SIGMAR1, CCDC97, RCC2, AGR2, FADS3, SRM, KIF1A, CELSR2, FANCI, SRGAP1, SLC16A3, ASAH1, ACADVL, SNAP91, ZSWIM8, P4HA1, KIF20A, DGKZ, FBXO16, NUP50, ANLN, AP3D1, DPP9, KIFC1, NUP214, QSOX2, MCOLN3, SLC34A2, FAM174B, UTRN, PABPC1L, VDR, NCK2, AMT, NCS1, KIRREL2, TLN2, CCNL2, NDRG2, SMARCA4, SHROOM3, PIGQ, KAT6A, PNISR, PLEKHG4, SLC1A5, CCDC112, TBL1XR1, H2BC12, AFMID, SUB1, IL4R, RNF144B, ZMYM3, UNC79, ARMC9, CCDC77, RHOF, ITGB8, FNDC4, SPRY1, CEP170, TMEM259, SEMA4G, KDM5A, MAPK15, FBN2, SEC16A, ADGRG6, UGGT1, MKI67, CKAP2L, PUM1, AFF4, S100A4, NFIB, HNRNPH1, PLPPR2, CENPI, ZMIZ1, TUBGCP6, PRSS12, AFF1, OLFM1, TMEM59L, MGA, TCERG1, TLN1, SCGB1D2, LCOR, SYTL3, PROM1, LURAP1L, CHRNE, LIMCH1, PTPRK, SRSF12, SLC48A1, USP25, SGPP2, POLM, WNK1, ABCA2, RPL11, ANKRD46, PCOLCE, MARVELD1, LMNB1, HDAC9, FMNL1, SREBF2, CKAP5, MALT1, PPIF, LRRTM4, BCAS4, CDS1, BTG3, TTC8, TRNP1, TIAL1, LSS, CABIN1, FBXO44, ADGRB2, GINS1, CYP1A1, C4orf33, GANAB, SLC7A1, CHD6, PPP1R9A, ST6GAL1, GCN1, ABCA3, CAST, KAT2B, CELSR1, TGFA, PPM1J, MZF1, ARHGEF25, UIMC1, CCL28, THBS1, MLPH, OGA, PDZD2, SLC6A20, OXCT1, H2BC11, AP1S2, PKD1, RHBDD3, ZNF185, STAG1, TIMM8B, AFF3, AURKA, IGFN1, CCNE2, AZIN1, DSN1, MORC4, RNF170, TMSB4X, TNRC6B, KCNJ5, BROX, DEPTOR, TFE3, NPFFR1, CAPRIN2, ARID3A, BCOR, NDUFA5, SNRNP70, CDV3, CRK, SFT2D2, ENTREP3, SEC24B, EPHA5, ADAM15, SPC25, FBXL4, SOX17, E2F7, MLXIPL, MEGF9, VPS13C, NIPBL, MAPK8IP3, REPS1, VDAC1, SFPQ, CAMSAP3, GSDMB, CAMLG, PLCE1, POLE, OPA1, JUP, NLGN2, SPRY2, HYOU1, NRBP2, SALL1, RASA3, NEIL3, ARID1B, PCSK6, SETD7, CAMK2B, ENTR1, CFAP91, FBXO45, SPAG16, ANO1, PDCD11, IL6ST, DIPK1B, DNM1, ZFYVE28, RSRP1, SLC66A3, IGF2BP2, DIP2C, RNF157, BRCA1, MYOF, ABCB10, SEC24D, KIF2C, ART5, NCKIPSD, SMG1, MCAM, REPS2, KIF15, PIEZO1, TRIQK, EPS8L1, POMK, FAM171B, UQCC6, TRIM7, ICA1, TANC2, SPIRE2, DSE, FAM219B, MKS1, CDC27, FBXL5, ZNF180, DARS2, ARFGEF2, GLT8D1, KATNBL1, TSPAN2, FREM2, CFAP36, MAL, PKM, FCF1, ZNF423, PIK3R1, ZNF251, GPAT4, LAMP2, NCOA6, LMNTD2, CXCL16, SLC43A1, CERT1, NUP210, SPTBN1, DPF3, RAB15, KPNA2, FGD1, PYGO1, KAZN, PRIMA1, MYC, HMMR, COASY, GMPPA, APC, CFD, RASAL1, GOLGA2, SF3B4, CUTC, DIP2B, TRAF5, ARL6, CYTH2, TCF4, ZC3HAV1, NUP160, JOSD1, LATS2, PCDH9, FARSA, TRIM32, STAG2, CRLF1, ALDH3A1, BEX5, ZNF711, DTWD2, SLC45A4, MGAT1, ARRB2, TRPC4AP, SAP130, MISO1, SIRT3, RPL41, ESCO2, KAZALD1, PFKP, EFHC1, MEGF8, HDHD2, HSPA5, CSAD, SETBP1, ZNF266, ARNT2, SMIM14, LARS2, CFAP221, ZNF680, KIF26B, KNL1, PRODH, DGKE, PARD3, CDK5RAP3, UBA1, SIPA1L3, NFIC, PPFIA2, IGF2R, ATL2, ADAM19, RBCK1, PMAIP1, UGDH, ATG7, CACNB3, ZNF141, PATJ, ABLIM1, IFT122, POLR1A, ANKRD52, PHC3, FLII, POPDC1, BOC, TSPAN5, MYH9, RPS16, LRRC17, SALL2, NPPC, COL1A2, TPM1, CREBBP, MED13, POC1A, CCDC14, MTFR2, SCYL2, SPEG, HSF4, RALBP1, TSPAN12, DNAAF5, ENPP5, ALDH3B2, COL9A3, KDM3B, ARHGEF3, BAGE3, CDH24, TOMM6, KLHL17, SETD5, ZDHHC8, DIS3L2, INCENP, SNRNP200, ZNF782, CUL7, HAPLN3, CD151, MGAT4A, FOLH1, USP24, PHLDA1, FASTKD4, SPG11, LRP5, TMC6, CACUL1, DHX8, RNF11, FAT1, ST6GALNAC6, GOPC, CNOT6, ESPL1, NME4, RASSF6, POLR3GL, ECT2, SREBF1, FCGRT, STOX2, MASTL, SYNE2, FLNA, INA, CKB, CDC25C, CRISPLD2, TPR, RACGAP1, PRICKLE1, YAP1, SIRAL2, HTRA3, FNDC8, HOOK3, JMJD1C, GPT2, VWA3A, LATS1, PLBD2, ULK1, BNIP3, GRAMD1C, BAZ2A, CCNB2, KIF23, AARS1, NKAPD1, SLC12A8, DLGAP5, LRATD2, OSTC, ZACN, RPSA, PEG10, PTBP3, ARFGAP1, DICER1, NAXD, WDR4, DPP7, SLC37A4, RNF213, CBLB, MPP3, FCHSD1, AR, IGFBP5, TEX9, ZNF276, DRC9, TCF7L2, SMC2, KIF13B, YIF1A, BMPR2, CTDP1, KIAA0586, GRTP1, EXOSC10, NR2F1, ZUP1, HACD1, SLC26A6, ZC3H4, BBS10, CNBP, DSP, CORO6, BBS12, BAG6, TRADD, TGFBR3, MAP7, MICAL2, FAM110C, FBLN7, PBX1, STAT3, LRP8, CPM, MYH14, ADI1, SMC1A, SON, NEK2, ESPN, B4GALT5, CSE1L, UFD1, BMPR1B, DENND1B, MED12, RELL2, BICDL1, RREB1, ZMYND10, PKD2L2, TBC1D16, ULK3, PABIR2, RBBP8, NUAK2, KIAA0232, PLXDC2, USP28, DKKL1, D2HGDH, SEC24A, NOTCH3, CDCA8, MTURN, ACAT2, NEIL1, NSMF, RHOT2, ADAMTS15, MAP4K1, KIAA1958, PRRC2A, RAD21, SLC2A12, MYO9B, COMMD5, SLC9D1, PAXBP1, GLIS2, EHF, ZNF195, TCF7, OGDH, MTR, CLIP4, ANK3, ARHGEF12, STK17B, TC2N, NSG1, PLEKHA1, PFKFB3, LTBP1, CELF4, BRIP1, SLC3A2, FSTL3, FAM161A, NCOA2, UBE4A, PAPLN, RPS21, PXK, ZNF329, BBS5, H2AZ1, TTC39A, PGPEP1, CDK5RAP2, VAMP4, POC1B, HTT, ABHD11, AGL, PELI1, AMOTL2, QTRT1, PIGX, CHERP, CIMAP3, PTPN23, RAD51AP1, MYO10, STEAP2, NETO2, TRIP12, FAT4, CGREF1, CARD10, CENPE, ZNF589, EYA4, EDEM2, CIT, SDC2, LUC7L3, RRBP1, THUMPD1, PIK3R3, F8, MYCBP2, GAD1, PHF8, MTHFD1L, EML2, SLC25A10, GLB1L2, PCMTD2, UBR7, NCOA3, GPR153, UTP20, HERC2, ANKHD1-EIF4EBP3, MARF1, DNA2, IFT80, IMPA2, HS6ST1, R3HDM1, TNRC18, GOLGA8B, UBAP2L, NAGK, PPP1R2, GFUS, PEX2, AXIN2, RERE, ASNS, ZDHHC17, TRRAP, INO80B, ASPM, MTCL2, RHOBTB1, PASK, MBNL1, ZNF100, EIF4A2, TNNT1, RAP1GAP, EIF4G1, FMR1NB, EPB41L2, MELK, CCNA2, FKBP4, ZC3H13, CHD4, PDE6B, ZMIZ2, EFNA3, SF3B3, LUC7L, LENG9, P3H3, SETX, RBM17, KCNMA1, NUCB2, ITGAV, STMN3, MAGEA10, PRR5L, RANGAP1, PFDN4, RAB11FIP4, LRRN4, TBC1D4, TICRR, RPL17, KIAA1549, CDC20, TPM2, NNT, KMT2A, SEMA3B, GPATCH2, FKBP10, TSC2, CENPF, ETV6, LPGAT1, FAM47E, CAPSL, DCDC2, SIAH2, SCD, ZNF875, TRAM1, FHL2, KIF1B, KIAA1217, THTPA, ATG16L2, EVC, IP6K3, TULP4, MAPT, NCAPG, VCAN, ZNF33B, LAMB3, DRC10, TAPBPL, PGGHG, MOXD1, GADD45A, AP1B1, TPP1, PTGER3, BCHE, NEK6, DIAPH3, HCFC1, SRSF6, IPO13, ANXA3, SIPA1L2, CBS, YLPM1, PCBP4, GABBR1, PRKD3, ARB2A, TYRP1, SYNGR1, CFDP1, MYO3B, FGFRL1, NMRK1, ERMARD, ALDH1L2, HMGA1, MDC1, UPK3B, B4GALNT1, VPS41, TMEM267, ARRB1, HTRA1, BPTF, RAPGEFL1, LTBR, TMEM68, METTL26, CD47, CCDC170, ANO9, SLC16A9, SCRIB, CHD3, TCF19, SKA3, KRT23, CKS2, AGAP3, PDGFA, ZNF33A, CMBL, RHPN1, UBR3, GLUL, POLR3A, TSPAN31, BHLHA15, TDG, CEP19, MECOM, SEMA3F, GPR137C, TCOF1, TTC28, WIZ, FGFR1, ATP1A1, CIZ1, SLC25A44, ZNF84, ARPP19, ZNF530, GNS, RFC4, CAPN1, PPIP5K2, OGFRL1, XRN1, FADS2, ELOVL7, WWTR1, THRAP3, ARGLU1, SMIM8, SRSF3, ZWINT, GPM6B, IFITM3, ZNF106, HMGN3, OTUD6B, FAM81A, MAGOH, MISP, UBE4B, TMEM64, TMEM218, VGLL4, ATN1, GNB3, EXTL2, DDX39A, IQGAP1, MRTFB, CCDC74B, SLC40A1, SYT10, ACAA2, REEP2, C4orf36, CCNB1, OSBPL10, CCDC191, BTC, ACAD8, SIGIRR, IFT57, EFEMP1, MAN2A2, KLHL14, RABGAP1L, PGR, ZNF845, ATP6AP2, N4BP2L2, JMJD7-PLA2G4B, ARFGEF1, NCKAP1, STIL, VAV3, PRKAR2B, SLC51A, KIF14, ZNF566, SLC15A2, POLR2A, IGF2BP3, ARFGEF3, LRRK1, PBK, NAV2, CLK2, MED24, XBP1, COL12A1, MGAT3, UNC93A, INPPL1, NOXA1, CLDN7, VPS50, FRYL, KDELR3, KIT, WASHC5, GLYATL3, SPATS2L, ACTR6, USP19, CHST2, ROBO1, NBAS, ANAPC1, HUWE1, THSD4, HACD4, HSPG2, NGLY1, DYNC2LI1, ARID1A, GNAT2, DCAF1, ZNF692, BRCA2, PRDM11, FGFBP1, CDH6, SAT2, RPS2, TTK, WNT5A, SLC12A7, FGF18, SNRNP40, ZNF254, IKBKB, FZD6, NEMP1, AKAP13, GOLGA8A, RAB34, WDR62, RAB3IL1, ABCA10, G2E3, TSPOAP1, PTPRF, RAB3IP, MAPK11, ORMDL1, SOX6, PRR14L, BUB1, CBX6, NCAPD3, DIAPH1, SPTAN1, RIMKLA, TRAP1, PAFAH2, MAP4, SYMPK, XPA, FAM107B, LGR5, TTYH3, NUP107, ACTN4, COX20, FASN, CIP2A, MTMR11, ACSS3, MFN2, MCCD1, RNF146, GSAP, CHD8, LAMA5, SAXO6, ZNF567, ATP2C2, PHOSPHO2-KLHL23, PUS10, L3HYPDH, TSC22D3, AP3M2, DGCR2, COBL, CDH12, BCLAF1, CCNL1, MCCC1, NPDC1, CLEC16A, SYNRG, DXO, ANKS6, DTL, QDPR, PPM1H, ZMYND8, TOP2A, FRAS1, CDKN1C, ZNF793, STX8, USP6NL, GNPNAT1, LDHA, NARF, LDLR, NAB1, C1orf122, JAG1, DEF8, LETMD1, FBXO30, RAB27B, PSPH, LAMC1, ZRANB2, KREMEN2, FOXM1, NAP1L4, CRIP2, CAPS2, CRISPLD1, NAB2, PRRC2C, RPL6, ECEL1, ID4, STC2, PI4KA, DENND6A, SUPT6H, TSPAN13, PELI2, HERC1, HEATR5A, GXYLT2, SLC14A2, ORAI2, ODF2, TNC, ZNF514, CYB561, CDK12, DYSF, HOMER2, GLI4, TLE2, ZBBX, MLF1, CSGALNACT2, CLTC, KHDC4, MCCC2, SMARCC1, PBRM1, HIRA, ADGRG1, GPCPD1, TRIM25, TFCP2L1, CABLES1, COX6C, CAPS, RING1, CCNO, CCNG2, ZNF343, CEP83, SASH1, CREBZF, NOTCH1, FANCD2, ELAC2, ARRDC3, ENKUR, MNMIP1, FAM177A1, MYBL2, ARHGEF39, NEBL, ETS2, PRLR, SLC7A5, IARS1, DCAF8, PKP4, DTX3, XRRA1, TPX2, NQO2, RAD9A, SMCO4, ETV1, ZNF564, SKA1, GLRB, MAT2A, NASP, FAM3C, IL1R2, CFAP53, IQGAP3, DYNC1H1, GREB1, TAF15, MGME1, ELF4, ENTPD6, C12orf75, KIF18B, TJP2, ABCC1, TPRA1, SCP2, ARHGAP11A, ESF1, SLC7A2, WDR27, SRRM2, FOXRED1, IMMP2L, NUP188, SLC27A6, SYT7, GAS6, PPM1M, ROR2, XPNPEP3, SACK1D, PHACTR4, DENND10, NAF1, GTF2A1, METTL24, SNAPC2, GIGYF1, PYCR1, CIC, TGFB1, INIP, TP53BP1, VPS13D, ELMOD2, ZFP62, MIB2, H2AZ2, DDIT3, CASD1, BCAT1, CEP192, ZNF83, GGA1, CPT1A, PCMTD1, GPR157, ST8SIA4, SH3GLB2, TMBIM4, POM121C, ICAM2, FHL1, ZNF18, ATP8B2, NSF, P4HA2, RIMS2, RHEB, CDK2AP2, AKR1C2, NECAB3, SLC16A5, SLC7A11, INPP5K, NBEAL2, CDC20B, SLC38A12, MUC15, TMEM39A, USP5, SNTB2, PPP2R2C, CEP350, ANAPC16, CASP8AP2, MAML2, FPGT-TNNI3K, SPPL2B, STN1, STK40, RNF13, ALMS1, FAM156A, BLTP1, SLC47A1
Column: pone.0068907.s008.xls-Source2-gene_short_name

Paper: PMC3712916 (part 3 of 3)
